Paper: PMC7326039 (part 2 of 3)
Gene lists read by software from the paper's tables and supplementary files (Rummagene). Names were converted to human gene symbols, whatever the organism studied; row order is not kept.

Column: Table_1.XLSX-mRNA_diff_-exp-Gene_ID
Caption: levels of expression between the tumor grades (set “differentially relative expression of circular RNAs,” **Supplementary Table 1**)  Click here for additional data file
Genes (816): PPFIBP2, ZNF441, SYT9, BAZ2B, SAPCD2, MDC1, WDR53, CLK1, SENP8, DEPDC1, CDKN3, TBC1D2, ISG20L2, BRIP1, NCAPG2, CAST, DDX39A, CCDC150, RXRA, MYO1A, DEPDC1B, MKI67, PHGDH, DELE1, CCN1, KNTC1, TMPRSS4, ZBTB48, CCNA2, TICRR, CEP72, HAUS5, CHAC1, ELMO3, CDC7, PTPN14, SUV39H2, DONSON, TIGD3, TMPO, PABPN1, HOXB3, POLR3F, HJURP, THOP1, MYPN, FANCA, MAML3, ANAPC16, LCT, ERAP1, EREG, KIF11, NASP, FAM53B, DSN1, MTURN, FBXO25, NUDT1, INSIG1, CCDC167, ZNF513, CENPE, SPATA18, E2F2, CCNE2, TNKS, MELK, CCL28, AKAP13, CENPM, NFAT5, RFC5, SGO1, ZNF154, SNRNP27, LYRM9, RWDD3, EGR2, PPP5C, SCN8A, NMRK1, CCSAP, SDR39U1, GPR19, TRIP13, INCENP, SLC30A3, VWA8, ABAT, HMMR, USP40, THG1L, MXD4, SNCAIP, CDC20, DYNC1I2, RAB42, RARRES1, CHD3, LIN28B, UBE2T, DBF4, TYMS, CREBRF, RNASEH2A, EOGT, POLD3, CAD, DSG3, MORC4, TROAP, CHST6, MYBL2, MTFR2, SKA1, TPM3, MCM2, FARP2, TSACC, CKAP2L, KIF15, CRABP2, CHAC2, ERCC6L, BMPR2, SLC25A41, CHRNB2, PTPRS, DEK, PURA, TAF6, ESCO2, EXOC7, POLE, LHX4, PLCXD3, GTSE1, KIF24, TONSL, P4HB, TEF, ZNF33B, BRI3BP, IGF2BP3, ACTRT3, ERMAP, CDT1, NDC80, UFSP2, NSD2, SLC16A10, POLR1G, VMA22, ATAD2, ATF3, DHRS3, CENPK, PRLR, HMG20A, HAUS8, RILPL2, GINS1, RRBP1, SNX14, SEPTIN8, TAGLN2, TNN, NDE1, MCM5, FBXW4, NADSYN1, SKA3, DHCR24, CDC25C, GUSB, AGMO, HOXB4, NUP85, CDCA8, LDB1, ASPM, PSMD11, GFRA1, WDR76, XRCC3, HNMT, GALK1, CHCHD5, ORC6, HOXB8, DGKH, H2BC15, CIP2A, KIF4A, PTPRU, CENPX, RTN3, ANKRA2, CDCA2, RFC2, RMI1, HOXD1, ZWINT, PHKB, PACC1, DBF4B, TPX2, ZNF19, SNRPB2, KHK, UBE2C, ABLIM1, CSNK1A1, GDPD3, RACGAP1, NLGN4X, CEACAM5, DCLRE1B, LONP2, RACK1, GPR158, TRIM37, BTF3, ENTREP1, ANP32E, EIF4B, TRMT9B, ZNF561, LRRC59, NCEH1, RAPGEF2, BIRC5, TMEM52, SYT1, TIPIN, TRAIP, ANKRD50, DOT1L, XRCC2, CDCA5, PCNA, EXD1, NDFIP1, HOXB6, TK1, PDE3B, CXCL2, HSPA6, SMS, YARS1, KIF2C, ACOT11, C21orf58, COLGALT1, ING5, MND1, BLTP1, CENPL, APP, POLD1, BLM, FANCB, PGM3, ESPL1, PKMYT1, UPP1, CDK1, GCC2, TRIM2, PDLIM1, FOXA3, SAMD5, CPS1, PRIM1, RAD54L, SYNJ2BP, HMGCS1, ENTPD4, SLCO1A2, ARHGEF26, AURKB, CHEK1, SLC24A2, LIN9, HNF4A, CCNE1, COXFA4L3, PLCH2, EZH2, C18orf54, KBTBD11, PIF1, SRD5A1, SPOCD1, RAD51AP1, PLAUR, TTC12, CASP2, CIRBP, CDC6, CNIH3, PTTG1, KBTBD3, HOXD4, LDHC, KIF18A, PEG10, CENPO, GFPT1, KIFC1, SUV39H1, CLCN5, HHAT, ABCC4, H2BC18, CENPA, KIF20A, CDCA7, STAC, FEZF1, CENPH, ATOH8, KIF23, CHD9, CDKL1, DSCC1, IRF2, NT5DC3, ALDH4A1, ACYP2, PCLAF, TUBG1, HROB, HOXB2, GSTO1, TRIB3, TP53INP1, BUB1, GPSM2, SUN3, SMAD3, NCAPG, GNG4, UBE2S, GINS2, CSTF2, DST, SPAG5, C16orf86, TTK, CENPN, CYP7B1, CXCL5, GARIN2, SLC38A12, SASS6, ITGB6, MEX3B, SLCO4C1, EGR3, CHAF1B, DNMT3B, FBXO10, DDIAS, LRP8, TMEM178A, GMFG, SF3B4, SEC24D, ARHGEF12, STRIP2, BMP7, KIF14, HASPIN, RANBP2, SHCBP1, CDC25A, PPM1G, MTCL1, S100A8, APOBEC3B, ABO, NUP155, PAX6, KCNH4, SLC24A1, MOGAT2, CLSPN, MICB, HOXA5, SPC25, TACC3, DUSP28, BARD1, JPT1, CFAP65, SLC5A11, MROH7, RUMY2, ATAD5, TEX30, SACK1D, DOCK3, HMGB2, SHD, KLHDC2, WDR62, SPINK7, POLA2, THAP4, STMN1, SSTR5, NEB, GNL2, NRM, CDK5RAP1, PYCR1, BBS2, ZNF490, COL17A1, RRM2, CEP85, PPIL3, IDI1, DCDC1, ORC1, KDM4A, PREB, BTBD16, OIP5, POTEH, C12orf56, SH2D4B, USP1, ORAI3, CCNT2, KLLN, MSRA, CENPQ, TASP1, HSD17B2, NPNT, NOP53, RHEBL1, IL6, E2F1, ALDH1L1, PUS7, CDK5R1, ELP2, GPR39, POLE2, KIF18B, CDC42EP5, GBA1, HDGF, SLC5A6, EBP, BCL2L12, ARHGEF10L, KNSTRN, IFT140, SEMA4B, GLRA3, H1-3, ADAM15, MYO3B, SPATA20, SMC1A, ZNF540, CENPI, FAR2, MTBP, CPSF4, ANO3, NCAPH, PARPBP, IGF1R, BUB1B, PATL1, LETMD1, LRRC49, PSRC1, SGCE, CENPU, HMOX1, CDH24, PLK1, AQP3, POLQ, SLIT3, ZNF75D, STAG3, ZBTB44, NUSAP1, CENPW, EME1, SPAG7, CRTAC1, TMEM229B, ARHGAP11A, GPRIN1, ZP3, SANBR, HAL, CDCA3, KDELR3, SYCE2, CYP24A1, PAPPA2, DLGAP5, TRAF6, TK2, CDIP1, ASB1, CDK2, TSLIG2, C9orf85, TRPM8, PTEN, FOXRED2, SRGAP2B, CLMB, MSH6, IGBP1, NTF4, FEN1, NOCT, DLG2, DNA2, ACLY, PDIA5, KCNQ1, UNC5B, LANCL1, OSR2, CALU, MVB12B, TSPYL1, ENPEP, FAM117B, PLK4, IGFBP2, KIF4B, FIGNL1, CTPS1, PRAME, ARHGEF28, MLF1, CCNB1, MBD5, FAM219B, MAP3K5, CTSV, STN1, RFC4, EFCAB12, ENAH, UBE2E3, KRTAP5-9, EXO1, GGH, MTMR10, ZNF516, MCM10, SH3KBP1, RASGEF1B, MCTP2, PCDHGC3, GDF5, FAAH, HTR2C, CEP128, LMNB1, ALPK2, GFRA3, SNAI3, TSPAN18, RAD18, LDLRAD4, TMEM106C, MYO9B, GINS4, FSD1, RAD51, RAD51D, PHF20, BDH2, CMSS1, MSH2, RPL10A, LZTS2, MR1, BRCA1, MNS1, SPC24, LIPG, MPHOSPH9, INTS10, SH3GLB2, MCM6, ZKSCAN7, RHCE, TLCD3B, PIK3IP1, MCM7, MASTL, TMT1A, PDSS1, GRIN2D, STAT6, DNAJC4, SNX8, AIG1, NUP210, NEIL3, BRME1, PET117, ARHGEF39, NANP, MTERF4, SMC1B, MFSD2B, H2BC21, ASF1B, CENPF, RHBDD1, ZGRF1, RECQL4, CCNB2, FBXW11, HOXD3, WDHD1, KRTAP5-10, SMC6, NMU, ERAL1, CIT, NCAPD2, POC1A, CAVIN4, H1-5, BTG2, SIGLEC15, RNF44, TOPBP1, PTN, NSMCE4A, FAM174B, TESC, NUF2, KIF13B, MSTO1, SKA2, SHH, TRERF1, VRK1, CFAP68, C1orf216, TOP2A, AURKA, CDKN2D, CDC45, LDLR, NUP62, RDH16, SMAD6, ANKRD42, MCM8, BRCA2, KIF20B, ANXA10, LPA, CFAP45, PCDHB2, CCNP, CEP55, HP1BP3, TOGARAM1, ANLN, MCUB, FBXO5, TFEB, CLGN, HIBCH, HM13, CPAP, CTSA, NOP56, PLCD3, FAM111B, TCF19, ARHGAP6, DTL, MMS22L, MAD2L1, CDC25B, IQGAP3, FLAD1, ZBED5, USP14, SLC12A8, ORC2, MCOLN1, TERT, STIL, PDX1, KNL1, CEACAM6, PIMREG, LIG1, PATE2, GMPR2, DAB2IP, ATAD3A, CLPB, MOB3C, PSMC3IP, HARS2, TEDC2, S100A7, KRT23, KPNA2, ECT2, EFNA3, SGO2, TIMELESS, SEPTIN3, LBP, C4orf36, PPFIA3, MLYCD, LRRIQ1, C5orf34, KIF22, PTH2R, RBL1, NAP1L4, SMIM45, ARHGAP29, TULP3, ZNF695, DNMT1, SNX1, NDUFA10, KRTAP5-7, STON2, DPF1, AASS, RUMY1, RBM43, CKS1B, TRIM8, SORL1, FIRRM, YIF1B, TDRP, PRR11, MTHFD2, SSH3, RASSF1, TSEN54, WNT7B, MEAK7, NANOS1, KLF11, STK3, ESF1, SUZ12, AQP9, FDPS, PTPRN2, DGLUCY, MPP2, MEIOC, LNPEP, RUMY4, RPL3, MECOM, AUNIP, VWA5A, SCRN2, MAN2C1, MYB, STK32A, FOXM1, WIF1, FAM209B, RNFT2, MCM4, CDCA4, CBR4, MYRFL, RETNLB, PBK, NEK2, ZNF367, DIAPH3, SELL, RFC3, SLC25A19, PRC1, ABRAXAS1, F5, SHC2, ZNF816, SHOX2, SSU72, NHERF1, TRIP12, FANCI, RSPO4, CRISPLD1, KRTAP5-8, MCC

Column: Table_1.XLSX-mRNA_diff_-exp-Gene_name
Caption: levels of expression between the tumor grades (set “differentially relative expression of circular RNAs,” **Supplementary Table 1**)  Click here for additional data file
Genes (829): CXCL5, MNS1, SAPCD2, LYRM9, NOP56, BMP7, MCM5, SHOX2, NOP53, CEP72, PSMD11, RACK1, PTTG1, RECQL4, E2F2, RSPO4, CFAP68, GINS4, ALDH4A1, FBXW11, AGMO, TRAF6, GPR19, RXRA, WDR76, WDR53, PIMREG, SHCBP1, CLSPN, TRIM8, RBL1, CENPL, DST, SNAI3, PPIL3, SSTR5, MTBP, SMS, OSR2, TAGLN2, JPT1, HIBCH, TMEM106C, POLE2, FLAD1, IGFBP2, FARP2, BLM, MTCL1, SLC12A8, TK2, ELMO3, TTC12, GSTO1, UNC5B, CCL28, PDSS1, SMC6, PYCR1, DEPDC1, AUNIP, CCNT2, SGO2, GCC2, TRERF1, CHAC1, NEB, GPRIN1, FIRRM, SNCAIP, ORC1, ZNF816, MPHOSPH9, KRTAP5-8, RAD54L, KIF20A, MCM7, C21orf58, SGCE, CCL15, TOGARAM1, MICB, KIF18A, TMPRSS4, NT5DC3, DLG2, POTEH, KNL1, AASS, RHBDD1, CENPQ, MTMR10, SLC5A6, GMFG, TESC, ESPL1, SLC16A10, CIP2A, MYO9B, DCLRE1B, SPATA20, ZNF490, ZWINT, HM13, TMEM229B, TK1, RUMY3, KLLN, TNN, CDC20, HSPA6, WDHD1, LPA, GALK1, RUMY2, LBP, CCNA2, PDE3B, ZP3, ZNF75D, GFRA3, SLC30A3, CHRNB2, SCN8A, HMGB2, HDGF, BTG2, RRM2, HOXD1, POLA2, PCNA, TMEM52, TYMS, TACC3, FANCB, NRM, ECT2, DHRS3, MTURN, ERAL1, PATL1, PUS7, MCTP2, H2BC18, PLCH2, ZNF540, RAB42, SNRPB2, FAM117B, ABLIM1, MORC4, TIMELESS, ANKRD42, CENPH, STK3, SRD5A1, C16orf86, ALDH1L1, NCEH1, DYNC1I2, CHEK1, ALPK2, MOGAT2, RRBP1, CDC45, ZNF33B, NUDT1, SHH, CDIP1, TRIB3, CENPA, CIRBP, SMC1B, RAD51AP1, ARHGEF10L, SUN3, RETNLB, H1-5, TCF19, CFAP65, CDKN2D, RTN3, CTPS1, COXFA4L3, FBXO25, KCNH4, EREG, TOP2A, NDC80, DBF4B, SPAG7, DLGAP5, KLHDC2, ASPM, DNMT1, PRAME, MECOM, CENPO, S100A7, PRC1, TRPM8, HHAT, VWA8, SENP8, TULP3, SPATA18, RAD18, NEK2, SIGLEC15, BARD1, DSCC1, SNX14, LRRC59, SANBR, LDLRAD4, HP1BP3, TERT, ENAH, BIRC5, NCAPG2, DGLUCY, LIN9, COL17A1, SYT9, TSPYL1, DEK, CENPF, DTL, KDELR3, NDE1, USP1, IFT140, H2AC16, TICRR, TSACC, ZBED5, SUV39H2, SORL1, SSH3, SUZ12, DIAPH3, CDC25A, SEPTIN8, SNRNP27, PTEN, CDK5R1, MR1, HNMT, BRIP1, FEN1, SLCO4C1, CMSS1, FEZF1, KIF22, DHCR24, CDKN3, HMGCS1, STAT6, GPSM2, BRCA2, SCRN2, LDLR, C1orf216, CLMB, MVB12B, MAML3, GARIN2, HNF4A, FSD1, NANP, PDIA5, CDC6, RFC5, C4orf36, STMN1, HOXB8, CCNE1, RAD51, POLQ, EBP, DAB2IP, SMC1A, BTBD16, DGKH, POLR1G, CKAP2L, TAF6, HJURP, GFPT1, MCM6, NSD2, MYRFL, NDUFA10, ITGB6, LDHC, RDM1, NCAPG, S100A8, RAD51D, SH3KBP1, PCLAF, EME1, ZNF19, MND1, DNAJC4, ABO, HAUS5, ANP32E, CYP24A1, CTSV, CALU, CENPE, SH3GLB2, SDR39U1, PTN, KRTAP5-9, NAP1L4, LMNB1, EZH2, TROAP, PTPN14, IGF1R, SAMD5, PTH2R, EOGT, ENTREP1, CENPN, CDH24, HOXB6, HOXA5, KDM4A, SGO1, AQP3, ERMAP, FAM209B, CPAP, MASTL, TPM3, SLC24A1, CCNB1, ANKRA2, MSRA, SCNM1, DNMT3B, ZNF154, NMU, USP40, ATF3, CLPB, SPC25, TONSL, CHAC2, PLK4, CHST6, KIF18B, NLGN4X, CENPI, CRTAC1, NFAT5, IGBP1, EGR2, FOXA3, ANAPC16, TASP1, PHKB, CENPK, HOXB3, LONP2, NPNT, CAVIN4, ZGRF1, ATAD2, NOCT, PPP5C, EGR3, ACYP2, STIL, HOMEZ, H1-3, IQGAP3, KIFC1, LRRIQ1, TRIP13, TNKS, NUP210, PARPBP, HOXD3, KCNQ1, FAR2, SLIT3, ATOH8, CDC42EP5, TRIM2, PKMYT1, CFAP45, DELE1, TLCD3B, ORC6, NADSYN1, NTF4, ESF1, ATAD5, TEF, PTPRU, SYNJ2BP, USP14, SKA1, STN1, RHEBL1, LDB1, KLF11, MCM10, PSRC1, BRCA1, ZNF695, KBTBD11, BLTP1, MLF1, MBD5, THG1L, ZNF367, CREBRF, SLCO1A2, MMS22L, POLR3F, CDK2, CAD, RANBP2, ABAT, MKI67, TRIM37, TRAIP, SPAG5, ASB1, LIG1, PGM3, CRABP2, ZNF516, RWDD3, DOCK3, ZNF441, ARHGEF26, MEX3B, CHAF1B, TSEN54, CHCHD5, SKA2, DUSP28, APP, RARRES1, H2BC21, LANCL1, ESCO2, IGF2BP3, CSNK1A1, MAN2C1, NUSAP1, MROH7, GLRA3, GNG4, RASGEF1B, PLCD3, FBXO5, TSLIG2, TEX30, RFC4, EIF4B, TIGD3, SNX1, NANOS1, ELP2, MYO3B, COLGALT1, SHD, MYO1A, OIP5, KIF4B, CCNE2, RDH16, CPSF4, PABPN1, LHX4, ZNF513, PHF20, ANXA10, PLK1, ABRAXAS1, APOBEC3B, ORAI3, H2BC15, FAM111B, MYB, CCDC150, ACTRT3, GPR158, GFRA1, KIF11, KRTAP5-7, TFEB, NUP155, BUB1, KHK, ARHGAP6, POLE, HROB, FAM219B, MYBL2, ACOT11, SEMA4B, SHC2, STAC, STAG3, ACLY, RACGAP1, EXO1, HOXD4, TP53INP1, SKA3, UBE2T, MTHFD2, CDC25C, ASF1B, FIGNL1, PLCXD3, MAP3K5, DBF4, MCM8, CEP85, RNFT2, F5, STRIP2, GDPD3, MYPN, BBS2, TXNIP, BTF3, PPFIA3, MPP2, WNT7B, KIF14, FANCA, NUP62, BDH2, RNASEH2A, FBXO10, KPNA2, MXD4, PLAUR, CKS1B, PSMC3IP, IL6, RFC3, EXD1, CDCA8, PAX6, GTSE1, CAST, MSH6, YARS1, SASS6, UHRF1, H2BC17, MOB3C, MCC, HMMR, MEAK7, CTSA, CASP2, DCDC1, RUMY4, MSH2, ANO3, E2F1, TRIP12, DSN1, CDK1, MTERF4, WIF1, AKAP13, DEPDC1B, TDRP, LCT, HAL, FDPS, P4HB, NMRK1, SEPTIN3, DSG3, SMIM45, SNX8, MDC1, BUB1B, CDCA4, ARHGEF12, HASPIN, KIF13B, AURKA, SPINK7, CIT, MCOLN1, PURA, SLC25A41, HOXB4, CDC25B, CEACAM5, NEIL3, ARHGEF39, CLK1, FANCI, POLD3, PHGDH, PDLIM1, BAZ2B, STK32A, SEC24D, IDI1, FBXW4, FOXRED2, ING5, PIF1, SSU72, DPF1, SACK1D, TSPAN18, HTR2C, KIF23, XRCC2, CCSAP, NCAPH, SPC24, ARHGEF28, LNPEP, HSD17B2, RAPGEF2, UPP1, PRR11, INCENP, LRRC49, RBM43, ABCC4, DNA2, TIPIN, KIF2C, RPL3, TMPO, BCL2L12, C18orf54, GNL2, ERAP1, PRLR, MLYCD, THAP4, MCUB, UBE2S, CHD3, EFCAB12, GPR39, HARS2, CENPU, FAM53B, CNIH3, MCM4, PCDHGC3, TTK, SPOCD1, ARHGAP11A, IRF2, TMEM178A, C12orf56, RPL10A, ZNF561, CDCA2, DOT1L, AURKB, CRISPLD1, CDCA7, C5orf34, ZBTB48, CYP7B1, YIF1B, SH2D4B, INSIG1, NUP85, POC1A, CDC7, H2AC12, HOXB2, TOPBP1, GGH, AIG1, HMG20A, KRT23, KNSTRN, CENPW, TBC1D2, GINS1, DDIAS, INTS10, MFSD2B, ADAM15, GUSB, ZBTB44, FOXM1, MAD2L1, DDX39A, EXOC7, CPS1, ANKRD50, SMAD3, MEIOC, C9orf85, RMI1, SLC24A2, CENPM, ENPEP, CCNB2, RASSF1, RILPL2, ERCC6L, PREB, CDCA5, SMAD6, BRME1, XRCC3, SRGAP2, SYCE2, UBE2E3, RNF44, VMA22, GBA1, VWA5A, STON2, CEACAM6, PET117, ANLN, CLCN5, GMPR2, LIPG, PTPRS, SYT1, SLC5A11, LIN28B, GRIN2D, CXCL2, PPM1G, KBTBD3, ARHGAP29, NASP, TEDC2, PCDHB2, TRMT9B, PEG10, ISG20L2, AQP9, ENTPD4, CDT1, CDK5RAP1, RHCE, EFNA3, CEP128, SUV39H1, H3C2, KNTC1, MYO19, GINS2, UFSP2, WDR62, PBK, CLGN, KIF4A, BRI3BP, LZTS2, NUF2, CHD9, RUMY1, CEP55, SELL, PAPPA2, CBR4, PATE2, FAM174B, ZKSCAN7, KRTAP5-10, HMOX1, THOP1, PACC1, CCN1, KIF20B, NDFIP1, UBE2C, PIK3IP1, MELK, SRGAP2B, CSTF2, PRIM1, MSTO1, ORC2, KIF15, NUDT18, MCM2, CDKL1, ATAD3A, NHERF1, LETMD1, TPX2, CDCA3, MTFR2, CCDC167, TMT1A, TUBG1, GDF5, RFC2, BMPR2, SLC38A12, POLD1, SF3B4, NCAPD2, PPFIBP2, PDX1, KIF24, HAUS8, NSMCE4A, DONSON, PTPRN2, SLC25A19, VRK1, FAAH, LRP8, CCNP
